Paper: PMC7817690
Gene lists read by software from the paper's tables and supplementary files (Rummagene). Names were converted to human gene symbols, whatever the organism studied; row order is not kept.

Column: 41467_2020_20707_MOESM8_ESM.xlsx-Sheet_1_-_4_commonly_dysregulat-Supplementary_Data_5_Genes_commonly-dysregulated_across_multiple_H2A_B-expressing_cancers
Caption: We found 146 genes were upregulated and 90 downregulated across H2A.B-positive cancers (Supplementary Data **5**)  Supplementary Data 5
Genes (218): SPATA21, GPD1L, NEK5, LYG1, WNT10B, ARHGEF12, TSKS, GAPDHS, COX6A2, MS4A15, KASH5, TRIM11, HSPB9, RASGEF1A, IRGQ, CYP2U1, NEK9, ELMOD3, CEP120, HMX2, DELE1, SMARCA4, NUP85, H4C2, COMTD1, KHDC1L, NEUROD2, ANTXR2, MMS19, SRRT, FKBP6, SPDYC, MAPK15, TRIM17, PAX8, CTR9, KIF13B, P2RY1, PARL, SULT4A1, PKMYT1, ATP2B3, NASP, CCDC74A, H2AB3, CTNNA1, H2AB2, UBR1, SOHLH1, KAT2B, RNFT2, NR1D2, POTEM, CPT1C, CCDC28B, STRA8, GOLM2, TOGARAM2, TEKT2, CRYAA, MTMR6, TBPL2, ATG4B, NXF2B, PABIR3, VPS13C, SLC9A5, YDJC, IBA57, SSX2B, MAT2B, SH3BP5, ETF1, TMF1, SEC62, TRIM43, KMT2B, UBE2J1, SNX33, EDC4, NUTM1, H2AB1, CIMAP1D, NBR1, CCDC154, CAT, KCNJ2, GRIN2D, ZNF852, HERC1, TLX2, FSD1, RAD50, CLMP, RNF111, LARGE1, VPS4B, PNLDC1, RSF1, HPN, USP8, PRKAR1A, BRD7, CENPT, DRAP1, PDZD7, SLU7, SNX9, COL9A2, TULP1, RAD54L2, VCX3A, PPAN, FBXO38, RECQL, CGB1, KAT7, SLC8A2, BRMS1, WDR83, PARP4, POTEE, MAPK9, NAALADL1, PRR35, TBC1D2B, CCN6, TEDC1, GH2, CTAG1A, SYNGR3, MIMS2, SNX18, EFCAB10, MOK, FAM229A, AMDHD1, DLL3, BLTP2, VCX3B, ZIC1, CTAG1B, PUS1, KCP, NARS1, KIAA0825, CT45A5, ASPH, MS4A4E, SENP8, PURA, ASGR1, RNF14, COX6B2, MEGF9, SSX1, KMT2C, IFITM2, MORF4L1, CCDC116, SWAP70, AGGF1, CSNK1A1, ABHD2, ACD, TREX2, UROC1, SYT5, NFKB2, RRM2B, WNK1, FTCD, EPS8, MBD2, MAGEA10, SNX1, CCNDBP1, CPEB4, DLGAP3, LMAN1, FAM120C, POLH, CCDC47, ARMC6, PRR14, TMEM121B, CLEC18A, MARF1, APOBEC3C, FBXL14, FCHO2, WDR55, BUD23, ENKD1, PRDM10, GULP1, SKIC3, FBXW11, SERINC1, FIBCD1, PTCD2, C1QTNF12, CLEC18C, KLHL35, TAF1C, DENND4C, TEDC2, PRKRIP1, ZHX1, TCF15, MAGEA4, MAP1LC3A, HRH1, FOXH1, ORC6, PPP1R35, NXF2, MMP23B

Column: 41467_2020_20707_MOESM8_ESM.xlsx-Sheet_1_-_4_commonly_dysregulat-Unnamed_1
Caption: We found 146 genes were upregulated and 90 downregulated across H2A.B-positive cancers (Supplementary Data **5**)  Supplementary Data 5
Genes (208): MAGEA4, ASPH, NARS1, CEP120, CCDC28B, NR1D2, GAPDHS, RNF14, CYP2U1, TBPL2, PAX8, MAPK15, SKIC3, IFITM2, PUS1, SWAP70, RAD54L2, HMX2, COMTD1, TEKT2, FIBCD1, TEDC2, YDJC, KIF13B, CRYAA, ELMOD3, IBA57, NEUROD2, SLU7, TOGARAM2, CLEC18C, FAM229A, CGB1, KHDC1L, CSNK1A1, KLHL35, PARP4, VPS4B, MBD2, CCDC47, ACD, DRAP1, POTEE, BRD7, GPD1L, BLTP2, VCX3B, TLX2, ZNF852, SNX9, MORF4L1, TREX2, NASP, TAF1C, NEK5, AGGF1, FKBP6, NBR1, GULP1, CENPT, MMP23B, FBXL14, SLC9A5, PNLDC1, CCDC74A, SNX1, LYG1, SNX18, BUD23, CLMP, RNF111, MS4A4E, COX6B2, ABHD2, MTMR6, EDC4, SYT5, POTEG, RASGEF1A, SPATA21, MOK, UBE2J1, CTAG1B, CTNNA1, EFCAB10, UBR1, RRM2B, UROC1, HPN, ENKD1, COX6A2, TSKS, STRA8, FBXO38, ZHX1, SENP8, ATG4B, PDZD7, PTCD2, CPT1C, SERINC1, MEGF9, PRR14, MARF1, ETF1, POLH, MIMS2, C19orf84, GH2, MAPK9, DLL3, EPS8, NEK9, FAM120C, CLEC18A, SLC8A2, WDR55, KIAA0825, PRKRIP1, NUP85, ARMC6, HERC1, AMDHD1, FOXH1, GRIN2D, FBXW11, APOBEC3C, MMS19, KMT2C, SEC62, IRGQ, KAT2B, NAALADL1, TCF15, NUTM1, USP8, MAT2B, RNFT2, CCDC116, DELE1, RECQL, PARL, SNX33, CAT, C1QTNF12, MS4A15, TEDC1, SSX1, ZIC1, TRIM11, VPS13C, PRKAR1A, DLGAP3, TRIM43, KCP, PABIR3, KAT7, TBC1D2B, PURA, VCX3A, TMF1, KASH5, RSF1, CCNDBP1, MAGEA10, TMEM121B, SMARCA4, CCDC154, WNK1, COL9A2, ARHGEF12, TULP1, ATP2B3, BRMS1, CCN6, TRIM17, FCHO2, NFKB2, DENND4C, PKMYT1, WDR83, SULT4A1, PRDM10, FTCD, HRH1, CPEB4, SPDYC, LMAN1, CTR9, P2RY1, ASGR1, WNT10B, SOHLH1, ORC6, ANTXR2, SYNGR3, GOLM2, MAP1LC3A, CIMAP1D, PPAN, RAD50, SH3BP5, PRR35, LARGE1, SRRT, KCNJ2, FSD1, PPP1R35
